Paper: PMC11298257
Source: Rummagene, which extracts columns of genes from supplementary tables. Genes are given as human symbols even where the study used another organism, and not in the table's order.

Column: ofae434_supplementary_data.pdf-1-Unnamed_0; ofae434_supplementary_data.pdf-3-Unnamed_0
Genes (7): RSAD2 ISG15 IRF8 IRF5 IFI44L IFI27 NMI

Column: ofae434_supplementary_data.pdf-4-Target
Genes (8): IRF5 RSAD2 NMI IFI27 IRF8 ISG15 IFI44L GAPDH
